Paper: PMC12638251
Gene lists read by software from the paper's tables and supplementary files (Rummagene). Names were converted to human gene symbols, whatever the organism studied; row order is not kept.

Column: 42255_2025_1419_MOESM5_ESM.xlsx-Sheet_B-Unnamed_2
Genes (1164): A2ML1, AAMDC, AAR2, AARS1, AARS2, AASDHPPT, ABCE1, ACACA, ACADM, ACAT1, ACAT2, ACLY, ACO2, ACOT7, ACOT9, ACTB, ACTL6A, ACTN1, ACTN4, ACTR10, ACTR1A, ACTR1B, ACTR2, ACTR3, ADH5, ADISSP, ADRM1, ADSL, ADSS2, AFDN, AGL, AHCY, AHNAK, AHSA1, AIFM1, AIMP1, AIMP2, AIP, AK2, AKAP8L, AKR7A2, ALDH18A1, ALDH1B1, ALDH2, ALDH3A2, ALDH7A1, ALDH9A1, ALDOA, ALDOC, ALOX12B, ALYREF, AMOT, AMPD2, ANP32A, ANP32B, ANP32E, ANXA1, ANXA5, AP1B1, APEX1, API5, APIP, APMAP, APOD, AQR, ARCN1, ARF4, ARG1, ARHGDIA, ARL1, ARL8B, ARMC8, ARPC2, AS3MT, ASH2L, ASNS, ATAD3A, ATAD3B, ATG4B, ATIC, ATP1A1, ATP2A2, ATP5F1A, ATP5F1B, ATP5F1C, ATP5PB, ATP6V1A, ATP6V1B2, ATXN2, ATXN2L, AZGP1, BAG5, BCAP31, BCCIP, BCLAF1, BLMH, BLVRA, BLVRB, BOLA2, BRIX1, BTF3, BUB3, BYSL, BZW1, BZW2, C1QBP, CA2, CACYBP, CAD, CALD1, CALML3, CALML5, CALR, CALU, CAMK2D, CAND1, CANX, CAP1, CAPN1, CAPN2, CAPZA1, CAPZA2, CAPZB, CARM1, CARS1, CASK, CASP14, CAT, CBR1, CBS, CBX3, CCAR1, CCAR2, CCDC12, CCDC124, CCDC47, CCDC97, CCT2, CCT3, CCT4, CCT5, CCT6A, CCT7, CCT8, CD2AP, CDC37, CDC5L, CDC73, CDK2, CDK4, CDK5, CDKN2A, CDSN, CEP170, CFAP20, CFL1, CHCHD3, CHD4, CHEK1, CHORDC1, CHUK, CIRBP, CKAP4, CKAP5, CKB, CLNS1A, CLPB, CLTA, CLTB, CLTC, CMBL, CNN2, CNN3, CNOT1, CNOT12, CNP, COG1, COLGALT1, COPA, COPB1, COPB2, COPE, COPG1, COPG2, COPS2, COPS3, COPS4, COPS5, COPS6, COPZ1, COQ8A, CORO1C, CPNE1, CPOX, CPSF6, CPSF7, CPVL, CRK, CRKL, CS, CSDE1, CSE1L, CSK, CSNK2A2, CSRP2, CST4, CST6, CSTA, CSTB, CSTF1, CSTF3, CTH, CTPS1, CTPS2, CTSB, CTSC, CTSD, CTSV, CTTN, CUL1, CUL2, CUL3, CUL4B, CYCS, CYFIP1, CYRIB, DAD1, DAP3, DARS1, DARS2, DBN1, DBNL, DCAF7, DCD, DCPS, DCTN2, DCTN3, DCTN4, DDB1, DDOST, DDX1, DDX17, DDX19A, DDX21, DDX39B, DDX5, DDX6, DFFA, DHX15, DHX30, DHX36, DHX9, DIAPH1, DIS3, DLAT, DLD, DLST, DMBT1, DNAJA1, DNAJA2, DNAJA3, DNAJB1, DNAJB11, DNAJC7, DNAJC8, DNAJC9, DNM1L, DNM2, DNPEP, DPM1, DPYSL2, DRG1, DSC1, DSC3, DSG1, DSP, DUT, DYNC1H1, DYNC1I2, DYNC1LI1, DYNC1LI2, DYNLL1, DYNLRB1, DYNLT1, EBNA1BP2, ECH1, ECHS1, ECI2, ECM1, EEF1A2, EEF1B2, EEF1D, EEF1G, EEF2, EFHD2, EFTUD2, EIF2B1, EIF2B2, EIF2S1, EIF2S2, EIF3A, EIF3B, EIF3D, EIF3E, EIF3F, EIF3G, EIF3H, EIF3I, EIF3K, EIF3L, EIF3M, EIF4A1, EIF4A2, EIF4A3, EIF4B, EIF4E, EIF4G1, EIF6, ELOC, ELP1, ELP3, EMD, ENAH, ENO1, EPPK1, EPRS1, ERH, ERO1A, ERP44, ESD, ESYT1, ETF1, ETFB, EWSR1, EXOSC10, EXOSC2, EXOSC4, EXOSC7, EXOSC8, EZR, FABP5, FAF2, FAM50A, FARSA, FARSB, FASN, FAU, FBL, FBXO22, FEN1, FH, FHL1, FIP1L1, FKBP3, FKBP4, FLII, FLNA, FLNB, FLNC, FN3KRP, FSCN1, FTH1, FTO, FUS, G3BP1, G6PD, GALK1, GANAB, GAPDH, GART, GATD3, GCLM, GCN1, GDI2, GEMIN5, GFPT1, GGCT, GGH, GLOD4, GLRX3, GLS, GLUL, GMPPB, GMPS, GNL3, GOT1, GOT2, GPHN, GPI, GPS1, GPX4, GRB2, GRPEL1, GSDMA, GSPT1, GSR, GSTM2, GSTM3, GSTP1, GTF2F2, GTF2I, GTPBP1, GTPBP4, GYS1, H1-10, H4C1, HACD3, HADH, HADHA, HADHB, HAGH, HARS1, HAT1, HCFC1, HDAC1, HDAC2, HDAC6, HDAC8, HDGF, HDHD3, HDHD5, HDLBP, HEMK2, HK1, HK2, HMGB2, HMGCS1, HNRNPA0, HNRNPAB, HNRNPC, HNRNPD, HNRNPF, HNRNPH1, HNRNPH2, HNRNPH3, HNRNPK, HNRNPL, HNRNPM, HNRNPR, HNRNPU, HOOK1, HPRT1, HSD17B10, HSD17B12, HSD17B4, HSDL2, HSP90AA1, HSP90AB1, HSP90B1, HSPA4, HSPA4L, HSPA5, HSPA6, HSPA8, HSPA9, HSPB1, HSPD1, HSPE1, HSPH1, HTATSF1, HTRA2, HUWE1, HYOU1, IARS1, IARS2, IBA57, IDE, IDH1, IDH2, IDH3G, IDI1, IFIT1, IFIT3, IGF2BP1, ILF2, ILF3, IMMT, IMPDH2, IPO4, IPO5, IPO7, IQGAP1, ISG15, ISY1, ISYNA1, JUP, KARS1, KDM1A, KHDRBS1, KHSRP, KIF11, KIF2A, KIF2C, KIF5B, KLC1, KPLCE, KPNA1, KPNA2, KPNA3, KPNA4, KPNB1, KPRP, KRT6B, KTN1, LACRT, LANCL1, LANCL2, LARP1, LARS1, LASP1, LDHA, LDHB, LGALS1, LGALS3, LGALS3BP, LGALS7, LGMN, LMAN1, LONP1, LRPPRC, LRRC40, LRRC59, LRRFIP1, LSM12, LSM14A, LSM3, LSM8, LTF, LUC7L2, LYAR, LYZ, MAD2L1, MAEA, MAGEB2, MAP1B, MAP2K1, MAP4, MAPK1, MAPRE1, MAT2A, MAT2B, MBD3, MCCC2, MCM2, MCM3, MCM4, MCM5, MCM6, MCM7, MCMBP, MDH1, MDH2, MED20, MED23, MED24, MED4, MID1, MIF, MPHOSPH6, MPI, MRPL15, MRPL16, MRPL19, MRPL21, MRPL24, MRPL37, MRPL38, MRPL39, MRPL4, MRPL40, MRPL44, MRPL45, MRPL48, MRPL55, MRPL9, MRPS10, MRPS22, MRPS24, MRPS27, MRPS31, MRPS33, MRPS35, MRPS7, MRPS9, MSH2, MSL3, MSN, MTA1, MTA2, MTAP, MTDH, MTHFD1, MTHFD1L, MTREX, MYBBP1A, MYH10, MYH9, MYL6, NAA15, NAA25, NACA, NAE1, NAMPT, NAP1L1, NAP1L4, NARS1, NASP, NAT10, NCAPD2, NCAPG, NCAPH, NCBP1, NCCRP1, NCKAP1, NCLN, NDUFAF3, NDUFS1, NEK9, NHLRC2, NIF3L1, NIP7, NIPSNAP2, NISCH, NIT1, NIT2, NKRF, NMT1, NOL11, NONO, NPEPPS, NPM1, NSF, NSUN2, NT5C2, NT5DC2, NTMT1, NUCB2, NUCLEOLIN, NUDC, NUDCD1, NUDT21, NUDT4, NUDT5, NUP133, NUP155, NUP205, NUP43, NUP93, OAT, OGA, OGDH, OGT, OPA1, OSGEP, OTUB1, P4HA1, P4HB, PA2G4, PAAF1, PABPC1, PABPC4, PAF1, PAFAH1B1, PAFAH1B2, PAICS, PAK2, PALLD, PARK7, PARP1, PBK, PCBP1, PCBP2, PCMT1, PCNA, PDAP1, PDCD4, PDCD5, PDCD6IP, PDE12, PDHA1, PDHB, PDIA3, PDIA4, PDIA6, PEBP1, PELO, PEX6, PFAS, PFKL, PFKM, PFN1, PFN2, PGAM1, PGD, PGK1, PHB1, PHB2, PHGDH, PHKA1, PHKA2, PHKB, PHKG2, PIGR, PIP, PITHD1, PKM, PKP1, PLCG1, PLD3, PLK1, PLOD3, PLPBP, PLRG1, PLS3, PM20D2, PMM2, PMPCA, PMPCB, PNO1, PNP, PNPO, POF1B, POLD2, POLDIP2, POLDIP3, POLR1C, POLR1E, POLR2E, POLR2H, POLR3C, POLRMT, PPA1, PPA2, PPAT, PPIA, PPIB, PPID, PPIH, PPIL4, PPME1, PPP1CA, PPP1CC, PPP1R12A, PPP2R1A, PPP2R2A, PPP4C, PPP5C, PPP6C, PRDX1, PRDX2, PRDX3, PRDX4, PRDX6, PRH1, PRKACA, PRKAR1A, PRKAR2A, PRKCSH, PRKDC, PRKRA, PRMT1, PRMT5, PRPF19, PRPF3, PRPF31, PRPF4, PRPF6, PRPF8, PRPS1, PRPSAP1, PRPSAP2, PSAT1, PSMA1, PSMA2, PSMA3, PSMA4, PSMA5, PSMA6, PSMA7, PSMB1, PSMB2, PSMB3, PSMB4, PSMB5, PSMB6, PSMB7, PSMC1, PSMC2, PSMC3, PSMC4, PSMC5, PSMC6, PSMD1, PSMD10, PSMD11, PSMD12, PSMD13, PSMD14, PSMD2, PSMD3, PSMD4, PSMD6, PSMD7, PSMD8, PSMG2, PSPC1, PTBP1, PTCD3, PTGES3, PTMA, PTPN11, PUF60, PWP1, PYCR1, PYCR2, PYGB, PYGL, QTRT2, RAB10, RAB14, RAB1A, RAB2A, RAB5C, RAB6A, RAB7A, RAC1, RACGAP1, RACK1, RAD50, RAE1, RAN, RANBP1, RANBP3, RANGAP1, RAP1B, RARS1, RBBP4, RBBP7, RBM12, RBM17, RBM22, RBM27, RBM34, RBM39, RCC2, RCN1, RCN2, RELA, RFC3, RFC5, RNF20, RNF40, RNH1, RNPEP, RPA1, RPA3, RPAP3, RPIA, RPL10, RPL10A, RPL11, RPL12, RPL13, RPL14, RPL15, RPL18, RPL18A, RPL19, RPL21, RPL22, RPL23, RPL23A, RPL24, RPL26, RPL26L1, RPL27, RPL27A, RPL28, RPL29, RPL3, RPL30, RPL31, RPL32, RPL34, RPL35, RPL35A, RPL36, RPL36AL, RPL37A, RPL4, RPL5, RPL6, RPL7, RPL7A, RPL8, RPL9, RPLP1, RPLP2, RPN1, RPN2, RPP30, RPP40, RPS11, RPS12, RPS13, RPS14, RPS15, RPS15A, RPS16, RPS17, RPS18, RPS19, RPS2, RPS20, RPS21, RPS23, RPS24, RPS25, RPS27, RPS27L, RPS28, RPS29, RPS3, RPS3A, RPS4X, RPS5, RPS6, RPS7, RPS8, RPS9, RPSA, RRM1, RRP12, RRP15, RSL1D1, RTCB, RTN4, RUVBL1, RUVBL2, S100A11, S100A14, S100A7, S100A8, S100A9, SAMHD1, SARNP, SARS2, SART3, SBSN, SDCBP, SDF2L1, SEC23A, SEC24C, SEPTIN11, SEPTIN6, SEPTIN7, SEPTIN8, SEPTIN9, SERBP1, SERPINA12, SERPINB12, SERPINB3, SERPINB4, SERPINB6, SERPINH1, SET, SF1, SF3A1, SF3A2, SF3A3, SF3B1, SF3B2, SF3B3, SF3B4, SF3B5, SF3B6, SFPQ, SGF29, SH3GL1, SHMT2, SHROOM3, SIN3A, SIRT5, SKA1, SKA2, SKA3, SKIC8, SKP1, SLC16A1, SLC25A3, SLC25A6, SMARCB1, SMARCC2, SMC1A, SMC2, SMC3, SMC4, SMCHD1, SMU1, SND1, SNRNP200, SNRNP40, SNRPA1, SNRPB2, SNRPD1, SNRPD2, SNRPD3, SNRPE, SNU13, SNX2, SNX6, SOD1, SPRR1B, SPRYD7, SPTAN1, SPTBN1, SPTLC1, SQSTM1, SRM, SRP14, SRP19, SRP54, SRP68, SRP72, SRRM2, SRSF3, SSB, SSBP1, SSR4, SSRP1, STAT3, STAU1, STIP1, STMN1, STRAP, STRN3, STUB1, SUCLG1, SUGT1, SUMO1, SUMO2, SUPT16H, SYNCRIP, TACO1, TAGLN2, TALDO1, TARS1, TARS2, TBCB, TBCE, TBK1, TCERG1, TCOF1, TCP1, TFAM, TFG, TGM1, TGM3, THNSL1, THOP1, TIMM44, TIMM50, TIPRL, TK1, TKT, TLN1, TMED10, TMED9, TMEM33, TMF1, TMLHE, TMPO, TNPO1, TOMM70, TOP1, TP53, TP53BP1, TPI1, TPM3, TPMT, TPP2, TPR, TRAP1, TRAPPC1, TRIM21, TRIM25, TRIM28, TRIM65, TRIP13, TRMT10C, TRMT112, TRMT1L, TRRAP, TSFM, TSG101, TSN, TSR1, TTLL12, TUBA1A, TUBA1B, TUBB, TUBB2A, TUBB4A, TUBB4B, TUBGCP2, TUBGCP3, TUFM, TXLNA, TXLNG, TXN, TXNDC5, TXNRD1, U2AF1, U2AF2, UBA1, UBA6, UBAP2L, UBE2L3, UBR4, UBR5, UCK2, UGGT1, UMPS, UPF1, USO1, USP24, USP39, USP7, VARS1, VBP1, VCL, VCP, VIM, VPS26A, VPS35, VPS4A, VTA1, WARS1, WDR26, WDR3, WDR5, WDR77, WDR82, XPO1, XPO5, XRCC5, XRCC6, XRN2, YARS1, YARS2, YBX1, YBX3, YPEL5, YTHDC2, YWHAB, YWHAE, YWHAG, YWHAH, YWHAQ, YWHAZ, ZC3HAV1, ZC3HAV1L, ZNF622, ZW10

Column: 42255_2025_1419_MOESM6_ESM.xlsx-Sheet_A-Target_gene
Genes (18): C19orf53, CAD, COQ2, COQ3, COQ5, COQ6, COQ7, DHODH, IPO5, NAA30, NUDT5, OR11A1, OR2M4, PPAT, PPP1CB, PPP1R18, SPICE1, UMPS

Column: 42255_2025_1419_MOESM12_ESM.xlsx-Sheet_1-Gene_name
Genes (142): AAMDC, ACTR10, ADISSP, ALDOC, ALOX12B, ANP32E, AS3MT, ATP6V1B2, BCCIP, BLMH, BTF3, CAPN1, CARS1, CBS, CDK2, CDK4, CFAP20, CHCHD3, CHUK, COLGALT1, COPZ1, COQ8A, CST4, CST6, CSTF1, CTH, CTSC, DCPS, DCTN3, DIS3, DNAJC8, DNM2, DNPEP, DYNC1I2, DYNC1LI2, ECM1, EIF3K, EIF6, EXOSC7, EXOSC8, FAM50A, FBXO22, GATD3, GCLM, GGCT, HARS1, HEMK2, HOOK1, HTRA2, IFIT1, KIF2A, KPLCE, LACRT, LASP1, LMAN1, LSM12, LTF, LYZ, MAD2L1, MAEA, MAGEB2, MAP2K1, MAPK1, MED20, MPHOSPH6, MRPL16, MRPL24, MRPL38, MRPL45, MSL3, NCCRP1, NDUFAF3, NIP7, NIPSNAP2, NIT2, NT5C2, NUDCD1, NUDT4, NUDT5, OSGEP, PAFAH1B1, PELO, PEX6, PHKA1, PHKA2, PHKB, PIGR, PLD3, PLK1, PMM2, POLD2, POLDIP2, POLR1C, POLR2E, POLR2H, PPAT, PPP4C, PRKACA, PRKAR2A, PSMD10, PSMG2, QTRT2, RAB6A, RAC1, RAE1, RAP1B, RBM12, RELA, RNF20, RPS27L, S100A11, S100A14, SBSN, SDCBP, SDF2L1, SEPTIN6, SEPTIN8, SERPINA12, SHROOM3, SIRT5, SKA1, SKA2, SKP1, SNU13, SPRR1B, SPTLC1, SUMO1, TACO1, TBCE, TFAM, THNSL1, TMED10, TMED9, TMF1, TPMT, TRAPPC1, TSFM, TXLNA, TXLNG, VPS26A, YPEL5, ZNF622
